Paper: PMC8001624
Source: Rummagene, which extracts columns of genes from supplementary tables. Genes are given as human symbols even where the study used another organism, and not in the table's order.

Column: ijms-22-02838.nxml--Gene_Symbol
Caption: human bone morphogenetic protein-2 (BMP-2) were among the 10 most highly expressed human transcripts (**Table 1**)  The top 10 human transcripts upregulated in the human MSCs that migrated within the synoviumTFPI2PRG4PTHLHT.LLOC285359///PDCL3PLA2G4ABMP2RPS4Y1CACNA1DCOL15A1
Genes (8): BMP2, CACNA1D, COL15A1, PLA2G4A, PRG4, PTHLH, RPS4Y1, TFPI2
